Gene lists read by software from the paper's tables and supplementary files (Rummagene). Names were converted to human gene symbols, whatever the organism studied; row order is not kept.

Genes (661): TNFAIP8, ASTN2, CHRNA6, FOXRED1, NRG4, MMAB, HMGN1, MROH8, COLEC12, ANKDD1A, POLE, POLR3D, IGFBP5, SHPK, MOBP, TTC12, MSLN, VSX1, GPNMB, L3HYPDH, ZNF514, KCTD21, SRGAP2, CD151, PPP1R1C, TMEM259, AFAP1L1, LRBA, NUSAP1, ARMH4, GRINA, SPATC1L, PIWIL2, TIPIN, PAXX, FPGT, DTX3L, DEFB134, ZNF132, MARCHF2, PGS1, COL21A1, SMIM8, FAM110D, TEK, TTC32, METTL18, SNX32, GPR107, CABYR, TSPO, PDCD2, FBN2, UPK1A, HEATR3, B3GALT1, HTR3D, MON1A, SEC61G, IRF7, TNNC2, THEM4, DENND5B, OCIAD2, DNAJC15, SIRT6, UBR7, ERAP1, PILRB, PLA2G7, CD6, HMBOX1, PRKAR1A, PSEN2, MBD4, PCYOX1, PPARG, CPVL, SLC27A6, DFFB, SERPINI2, IL10RB, UBE2Z, PHOSPHO2, PRR4, OR2L8, ZNF598, WDR41, MME, ATP5MC2, TBC1D2, EXOC3, OTUB1, POLR1D, HCLS1, SPAG8, TUBB, RRH, ATP5MC1, NANOS1, ARL4A, HES6, CD47, ANKRD16, DDX11, GNA15, ARHGEF19, CHAF1A, CCDC117, NANP, ALDH8A1, SLC13A3, H4C3, KLKB1, TSPAN11, CENPM, SIGLEC16, MLIP, EXOC2, UTP23, COLEC11, ACADS, C1QTNF4, NUP85, CPT1A, KLB, EPHA3, ASB5, FECH, BAG4, CDK5RAP2, AKR1C2, ANKRD1, MGMT, TOR1B, CDK3, ATG10, ATXN3, PPIP5K1, LIPT1, ACP6, SLC46A2, CARD8, DPY19L4, C7orf25, RPS23, ROR1, H4C6, ALG6, HLA-DPA1, GSTM3, H6PD, GMEB2, ORMDL1, PTER, DERL3, SLC15A2, DAND5, COL4A4, SLCO1C1, LRRC2, MRPL21, INPP1, DHFR, ALDH1A3, HPCAL1, PDE1A, CHAD, FXYD1, AQP5, IL33R, PKD1L1, CENATAC, TPM1, ZKSCAN7, HAX1, LIAT1, AIFM2, POFUT2, ZKSCAN1, MFF, AKR7A3, FGFBP3, ICAM3, IKZF1, FLYWCH1, TMEM25, N4BP1, RNF14, PRH1, TTC39C, UNKL, SPON1, CCDC127, CLIC6, SHE, CAVIN3, ARHGAP29, FTO, SFTPA2, SAAL1, TIRAP, RPS9, CD274, YBEY, LCN8, LTBP4, C17orf75, CERS3, SLC7A9, MED10, CLCA4, DHRS4, TRIM69, BRCA1, GLIS1, GDPD3, LRRC23, FAIM, KBTBD11, CD40, COMP, EEF1G, DHRS4L2, TMUB2, PSMB9, NDUFS5, ENO3, N4BP2, PCDHB16, ANO5, COL5A3, TAS2R43, CD68, RNF213, LONP1, BTN3A2, FCRLB, PIDD1, LXN, PIGP, PXMP2, ZNF544, FGF3, SDHA, OR2L2, CNKSR1, LRFN5, POLDIP2, CCDC171, FARSB, EVI2A, ARMC2, CASP6, BAG5, GABRG3, GSTT2, MYOM2, TMEM80, TAP2, INPP5E, NINJ1, KRABD2, ZNF160, NBPF3, WDR55, RNASEL, LRFN2, SUSD1, ZNF331, NMRAL1, GLIPR1L2, MYH7B, SLC29A4, PPP6R2, GCK, KNSTRN, TFG, DNAH7, BORCS7, CDH12, ERMAP, MCMBP, ZNF30, NSUN2, POU2F1, CLEC4G, SMAD9, VSIG8, TEKT3, GSTM5, OPTN, TMEM179, CLCN7, MTG1, WDR48, MST1R, SLC19A3, CISD2, S100A1, TAS2R50, EID1, RPS20, CMTM7, SF3A2, MRPL52, PRPH2, ART3, ACOT11, TSLP, OR2AK2, GPATCH1, GNL3, TRMT5, BRWD1, ZNF7, SLC44A3, C19orf33, BBS12, ARHGEF10, HFE, SOCS5, MRPL43, ODAPH, SLC25A27, SF3A1, LAMC2, SLC1A7, TAS2R14, CCDC9B, DLEC1, TTC21B, ZNF333, GSTO2, ELP2, NHERF2, THG1L, ZSCAN29, VAMP1, SMYD4, WDR47, ESPNL, PNMA2, OAS1, LEMD3, CENPP, RRM2B, SDCBP2, SYS1, LARP6, ADA2, KIF25, KCNRG, LEFTY1, ANXA11, HLA-DOB, NEDD8, UTP20, CAMKK2, CNTNAP4, ERC2, DEFB1, OSBPL2, CHN1, RWDD2B, LINGO2, FBXO15, RAB3IP, SLC25A24, DNALI1, GSTT1, TNFRSF4, PHYH, PIP4P2, SVBP, FMO2, MTBP, TCFL5, ICE2, AS3MT, CYP2D6, PCDHA9, FAM120B, BLOC1S2, TAPBPL, DLG4, SLC25A26, ALDH16A1, ENDOG, KRT34, CENPQ, GCDH, MTHFR, TRPV1, WDR49, ADRA1A, LDAH, THRSP, TBC1D7, UNC45A, PLPP4, TRMO, SLC16A9, AZIN1, IL16, IRF5, SPG7, RCVRN, ZNF596, ITGB3BP, CA12, RGR, DPYSL4, ZSCAN31, CST6, MTRR, PRSS16, SMC2, NPHP3, BCAS4, HLA-DRA, IRAG1, SFRP5, ATP5MK, HAPLN4, OGFRL1, RPL14, BAIAP2, SPMIP6, OLA1, SLC35D4, TOP1MT, STAP2, INPPL1, SPRN, ENTPD4, TMEM61, GALNT4, RPUSD4, CYP21A2, ZNF391, SNX16, OPRK1, BDKRB1, SETD9, AGMO, AMACR, MSH4, AFAP1, PEX6, SNAP29, RETREG1, TFEB, HSD17B13, PRIM2, SURF6, PDE9A, STX19, RARRES1, ALDH3A2, SEC14L4, CERS5, PCDHA10, TSGA10, SLF1, RPS15A, CCT5, AKAP10, WFDC3, SFXN4, SLC67A2, PILRA, KLK10, EFCC1, C1QTNF6, ZNF571, ELAC2, ARTN, RCCD1, CD72, SRR, FDX1, ZHX2, RPS26, ASRGL1, MRPS18C, OR2L13, OSBPL10, GNG8, ZNF471, C19orf12, OR4P4, SIRAL2, TAS2R13, PLAUR, TNPO3, GPR4, LY6H, FBXW8, STEAP2, RGMB, SLC67A1, SPATA1, ACADM, MED4, COMMD2, HMBS, ANXA5, MAD2L1BP, EIF2A, ROBO2, ATP8B2, GGCT, S100A13, ABHD12, CADM1, TMPRSS5, FEZ2, TRIP10, SURF1, EFHB, GALC, DPY19L2, PTPRCAP, METTL21C, TAS2R5, VRK3, DNAJC12, FRMD6, C12orf60, GPR83, ABO, MPPE1, SFTPD, BMP4, POMT1, AMH, ELN, NT5C3A, EMC8, ACSL3, IPO8, NDUFB1, SAMD10, PHF11, IL18R1, GNAI3, C8orf34, SLC2A8, FLCN, CLCNKA, CCDC32, LPIN1, SHD, SERPINB9, GNLY, DCLRE1B, FAM221A, SFXN1, IFNAR2, ITPRID1, MMRN1, CRHBP, TPM2, NSFL1C, DOK7, CENPN, SLC7A8, SUCLA2, SLC24A4, TPD52L2, ODF2L, TPGS2, INSL3, OR7A5, QRSL1, SMPD3, OR7D2, NMRK1, ITIH4, SAXO2, LY6G5C, TCF19, MPP3, CEP250, SLC25A34, GUCA1B, HOXB2, FTCD, TDRD9, RREB1, WLS, SEPTIN4, CDKL1, ADD3, BTNL9, CCDC88B, TMED6, RAP1A, WHRN, KRT24, ELMO3, GDPD1, POLR2J, OPA3, SETD3, CIAO3, NAPRT, NUP42, MYO15A, PCDHB2, CENPK, WDR97, SPTBN5, CFD, TAF1C, NCAPD2, TIMM10, TAS2R46, AP3S2, PCDHA13, LRRC61, VHL, INCENP, NAPB, B3GLCT, MAPT, PPIL3, ENPP5, PEX19, ULBP1, METTL27, SLC38A1, SERPINF2, CHURC1, METTL21A, MICA, PPIL6, MED24, ACOT1, BDKRB2, ZNF124, RAET1E, IRF6, ST7L, TSEN2, BDH1, SGCA, NDUFA7, AGT, FKTN, TMEM86B, UPB1, MRE11, DARS2, PEBP4, CCDC57, ZNF266, OR13A1, HEATR1, NAAA
Column: pgen.1002707.s001.xls-SupplementaryTableS3-SYMBOL; pgen.1002707.s001.xls-SupplementaryTableS17-SYMBOL; pgen.1002707.s001.xls-SupplementaryTableS27-Unnamed_3
Caption: cortex samples from 202 ADs and 197 non–ADs (Supplementary Tables 1 and 2 in **Dataset S1**)  This file includes Supplementary Tables 1–27. The individual supplementary table legends are included in the first tab of this file.(XLS)  Click here for additional data file

Genes (604): SHE, DAND5, CCDC88B, BMP4, UBE2Z, LY6G5C, CDK3, CERS5, INPP1, GGCT, ENPP5, PRPH2, BCAS4, MPP3, DPY19L4, ZKSCAN7, EPHA3, DNAJC12, RWDD2B, ANXA5, EID1, C8orf34, AKR7A3, TNPO3, BDH1, SLC16A9, TDRD9, CIAO3, AIFM2, OGFRL1, MYOM2, CHURC1, PXMP2, RPS20, BAIAP2, STEAP2, ODAPH, MRPL43, ZKSCAN1, ERC2, RNASEL, GUCA1B, ARMH4, PCDHB16, PEX6, OR2L2, VRK3, CCDC171, HLA-DPA1, IL18R1, TNNC2, OR7D2, AS3MT, RPS9, WDR48, PLAUR, DHRS4, INPPL1, OAS1, PPP6R2, AKR1C2, FARSB, PILRB, NDUFB1, MICA, SLC15A2, ANKRD16, MRPL52, TNFAIP8, UBR7, MMRN1, TIPIN, EIF2A, HMBS, WDR47, ROBO2, PPIP5K1, POLR3D, PCDHA9, PLPP4, HAPLN4, THG1L, LTBP4, CAVIN3, H6PD, LXN, WDR55, CD6, NAPB, KNSTRN, MFF, NRG4, SPATC1L, RAB3IP, ZNF514, NBPF3, ATP5MK, ZSCAN31, OR7A5, ROR1, ARMC2, GSTO2, ERAP1, DENND5B, BBS12, PDE1A, OR2L13, ARHGAP29, ATG10, GNLY, TSPO, CPVL, PCDHA10, IKZF1, SLCO1C1, NCAPD2, ACOT11, POU2F1, CLCN7, GCDH, SPAG8, NSFL1C, NANP, LIAT1, LRFN2, RREB1, NUSAP1, ODF2L, PIDD1, TUBB, AMACR, FBN2, SF3A1, IL33R, GDPD1, CD40, SPG7, GPR83, IFNAR2, CCDC9B, RAP1A, LARP6, SUSD1, RPS15A, SMAD9, CRHBP, CABYR, C7orf25, SAAL1, DOK7, COL5A3, ZNF124, CCDC57, GSTT1, HLA-DRA, BTN3A2, TBC1D7, DFFB, RPL14, FEZ2, KBTBD11, NDUFS5, HPCAL1, ASRGL1, FBXW8, POLDIP2, IPO8, PPP1R1C, PGS1, S100A1, TNFRSF4, CEP250, SERPINB9, ASTN2, PTPRCAP, SEC14L4, AGT, CENPM, IRAG1, GDPD3, ST7L, PIP4P2, LEMD3, PPIL6, VAMP1, BRCA1, SLC2A8, CDH12, ATXN3, ACADS, CD72, HMGN1, TPGS2, CD68, SHPK, FRMD6, LRRC23, N4BP1, ENDOG, DNAH7, SLC67A1, CENPP, EFHB, ALDH8A1, DPYSL4, BAG5, LEFTY1, FPGT, DNALI1, RPS23, ELAC2, COLEC11, MED4, MLIP, ALDH16A1, SPTBN5, ENO3, HEATR1, CENATAC, MTBP, OLA1, FGFBP3, PIWIL2, RCVRN, TPM2, UPB1, KIF25, CLIC6, MAPT, ABO, SPMIP6, TOP1MT, HLA-DOB, RPUSD4, SDHA, ARHGEF10, ANO5, POMT1, STAP2, SDCBP2, SRR, C1QTNF6, ALDH1A3, CCDC32, ATP5MC1, ZNF333, SPATA1, FLCN, SFXN1, PCDHB2, TTC12, SLC25A34, SLC7A9, RNF14, GSTM5, COL21A1, CYP2D6, LINGO2, SEC61G, SVBP, ADA2, SLC25A27, CA12, RARRES1, CENPQ, SLC67A2, L3HYPDH, NPHP3, RGR, EMC8, MED10, CHAD, RETREG1, ZHX2, SLC25A24, CD274, NDUFA7, GCK, SEPTIN4, ANXA11, IRF5, CD47, KCNRG, SRGAP2, MON1A, PPARG, RNF213, LRBA, RRM2B, S100A13, FAM110D, SIGLEC16, MTHFR, PKD1L1, DARS2, C19orf33, OR2L8, NT5C3A, TMUB2, WDR49, N4BP2, THEM4, PDCD2, NMRAL1, ITGB3BP, SLC46A2, ZNF160, MCMBP, EXOC3, SIRT6, CDK5RAP2, IL10RB, PCYOX1, OPTN, OSBPL2, NAPRT, INCENP, C12orf60, ELN, WHRN, TIRAP, YBEY, SMYD4, GMEB2, MRE11, SF3A2, EXOC2, RCCD1, KLKB1, TAP2, ORMDL1, ALDH3A2, ZNF598, SHD, ATP8B2, C17orf75, GNL3, SETD3, CCT5, FAM221A, NAAA, GLIPR1L2, ELP2, EFCC1, B3GALT1, DHFR, PAXX, BAG4, SAXO2, WFDC3, KRABD2, LRRC2, MYH7B, SIRAL2, GALC, GABRG3, ERMAP, PSMB9, TPD52L2, SOCS5, CARD8, LRRC61, TAS2R5, TRMT5, NEDD8, ICE2, FKTN, EVI2A, PEBP4, ZNF571, TSGA10, NUP42, MARCHF2, SNX32, METTL18, ACADM, SERPINI2, TRIP10, BLOC1S2, SLC24A4, SYS1, SMC2, LY6H, PHYH, MPPE1, TBC1D2, UTP23, MOBP, GPR4, SPRN, ZNF391, TTC21B, TIMM10, SFXN4, FECH, OPA3, POLR1D, POLR2J, ANKDD1A, GPNMB, SLC29A4, NHERF2, PRR4, DDX11, SLC1A7, GSTM3, WDR41, TMEM80, QRSL1, ZNF471, CFD, FMO2, NMRK1, ATP5MC2, CHRNA6, ADD3, SNAP29, SLF1, GNAI3, ACSL3, SMIM8, ZSCAN29, RGMB, GLIS1, HES6, TAS2R14, TMEM86B, ZNF7, CDKL1, PRH1, C19orf12, PTER, MSLN, SLC13A3, CENPN, NSUN2, ABHD12, SUCLA2, MTG1, COMMD2, NUP85, HCLS1, ART3, LONP1, TFEB, ZNF30, OCIAD2, PHOSPHO2, BORCS7, POLE, HMBOX1, BTNL9, CADM1, ENTPD4, ASB5, AP3S2, WDR97, GPATCH1, MYO15A, TRMO, OSBPL10, ZNF596, HAX1, CHAF1A, ZNF266, CCDC127, PHF11, H4C3, PPIL3, LPIN1, COL4A4, GNG8, ADRA1A, TFG, VHL, GALNT4, FAM120B, MROH8, OPRK1, ITIH4, GRINA, VSIG8, EEF1G, DNAJC15, KCTD21, ELMO3, STX19, ZNF544, INPP5E, BRWD1, MGMT, SPON1, IRF7, CPT1A, TEK, AZIN1, FCRLB, GSTT2, SETD9, ALG6, CLEC4G, SLC35D4, SLC19A3, TMEM179, FTO, CD151, CISD2, UTP20, SGCA, CYP21A2, CLCA4, AFAP1L1, METTL21A, NINJ1, SURF6, TOR1B, SFTPD, SLC27A6, CCDC117, CAMKK2, ICAM3, TTC32, SMPD3, TAPBPL, PNMA2, SLC38A1, FAIM, CHN1, TMPRSS5, IGFBP5, CLCNKA, MRPL21, WLS, HEATR3, MBD4, DCLRE1B, PRKAR1A, COLEC12, NANOS1, CNTNAP4, UNKL, PLA2G7, MTRR, TTC39C, TRIM69, DLEC1, SLC44A3, RPS26, PEX19, LRFN5, AKAP10, MED24, FXYD1, UPK1A, PIGP, ARHGEF19, FOXRED1, INSL3, GNA15, TMEM259, FDX1, FTCD, ANKRD1, POFUT2, DPY19L2, ACP6, AGMO, MRPS18C, HSD17B13, LDAH, SNX16, SLC25A26, GPR107, TSLP, B3GLCT, CNKSR1, ZNF331, SAMD10, ARL4A, CASP6, DTX3L, LIPT1, FBXO15, DHRS4L2, SURF1, TCFL5, DEFB1, PSEN2, C1QTNF4, FLYWCH1, ZNF132, CMTM7, RRH, PILRA, SERPINF2, SLC7A8, MMAB, DLG4, TSEN2, PRIM2, TAF1C, TPM1, MSH4, DERL3
Column: pgen.1002707.s001.xls-SupplementaryTableS6-Unnamed_4

Genes (752): SNAP29, ZNF106, TRMO, CD151, OR2L13, POPDC2, SLC7A9, SLC2A8, ABCC5, PEX6, FCRLB, NDUFA7, TIRAP, PROM1, COL5A3, HYI, CAVIN3, RARRES1, SLC2A11, ARHGAP29, ARHGEF19, BBS12, ITIH4, C19orf33, DISC1, NSFL1C, RPS15A, TMEM86B, TDRD9, MARCHF2, PRMT2, NKAIN4, PPIL3, WBP2NL, COL5A2, FKTN, SLC8A3, RNF213, FADS2, TFG, FBXO9, PRPH2, DNAJB5, NARS2, SERPINF2, C4orf36, SIRAL2, FRMD4A, MTG1, COLEC12, ZNF132, SLCO1C1, WFDC3, ABO, RPL8, CHAF1A, NME1, HDAC3, SLC25A26, FDX1, RBMS1, FOXRED1, RPS26, ICAM3, FLYWCH1, MICA, PHF11, SERPINI2, DFFB, MRE11, CAMKK2, ELP2, MYO19, MROH8, LRCH4, RAB3IP, ORMDL1, TRIM47, MYOM2, PGGT1B, EEF1AKMT3, C19orf12, POMZP3, WDR41, PXMP2, PEBP4, ERAP1, GNA15, VRK3, CDK5RAP2, CBLB, CDIP1, SYTL2, SETD3, TUBB, RGR, MRPL43, IGFBP5, CENPQ, RCCD1, RPS20, BCAS4, PARD6B, GPR180, RFX2, SLC39A8, SIGLEC16, DXO, SEC61G, SLC67A2, ZNF404, MMAB, TCEA3, NAE1, GBP3, CCT5, BAG5, DHRS4, COL21A1, UFSP2, CTSS, MSANTD4, NUP98, ADRA1A, LRRC23, SGCA, PTER, ALG6, INPPL1, TIPIN, EDN3, ZNF7, TRIM45, ZNF598, POLI, HMBOX1, RAB37, IGSF5, LAMC1, SLC29A4, MRPL27, PXK, N4BP2, ABI3BP, LRBA, LDAH, RAPGEF3, THEM4, IL10RB, DCLRE1B, LMOD1, CTSH, CENPN, MCMBP, WDHD1, ZNF425, DENND10, CD34, MSH4, ASRGL1, NUSAP1, CPT1A, PIWIL2, PEPD, UBR7, BAG4, SFTPD, AP2B1, FGFBP3, TPGS2, CFD, BTNL9, POLDIP2, PPP2R1B, VPS53, ACOT6, NEDD8, NUP85, BORCS7, FIGNL1, SHE, SDCBP2, TIMM44, FTO, MAPDA, CENATAC, GCDH, TAS2R5, ODAD1, SLCO1A2, CRIPT, EXOC2, DHRS1, PCDHA10, SPMIP6, NAAA, RNF14, ZNF721, GDPD1, ABHD12, POLR3D, CFAP20, CDK3, TRIM69, RGMB, SIRT6, PRR4, ATP5MC1, TTC32, FXYD1, SUPT3H, TTF2, OR2L8, TBC1D2, HMGN1, OR2L2, PIDD1, SLC25A27, PIGP, KIF25, KLRG1, LONP1, OR7A5, DLEC1, TOP1MT, MSLN, POLR2J, CACNB1, STAP2, DNAJC15, B3GALT6, MMACHC, RRM2B, SURF1, ATP7B, TCFL5, IFNAR2, NPHP3, ZNF266, TMUB2, COLGALT2, VPREB3, EID1, SAYSD1, SLC25A24, CCDC57, NUDT2, SLC19A3, ACADS, CYP4V2, C17orf75, TMEM179, CCDC32, FBXW8, ZNF596, SPATA6L, B3GLCT, TRPV1, WDR49, SEC14L4, MTHFD1L, SEPTIN4, ASB5, PCDHB2, MARCHF5, PRKAR1A, DTD1, SUCLA2, SLC67A1, CISD2, CD47, ATG16L1, WLS, COL4A4, ADHFE1, ZNF626, ANO7, AIFM2, PCDHA9, PHACTR4, ANKRD1, DLG4, MTBP, SPG7, NSUN2, ATP5MC2, INPP5E, CMTM1, OSBPL2, ACP6, ZNF671, SAXO2, EEF1G, PRIM2, GSTO2, ALMS1, ZNF418, AKAP10, PRH1, PHYH, DDX6, TIE1, LIPT1, TATDN3, SAAL1, SPTBN5, PIGN, NT5C3A, GALC, C9orf72, FAM89A, AZIN1, ZCRB1, CLEC2B, PHOSPHO2, SPAG8, RNASEL, VSX1, ARMH4, CHURC1, COMMD2, CHAD, GPR4, TRIP10, OR7D2, GPNMB, AGMO, C19orf44, CCDC127, SNX32, PTPRCAP, FMO2, DDX11, CLDN15, FGFR4, FAM110D, MTRR, ZKSCAN7, MED4, CENPM, SLC27A6, S100A13, SLC46A2, NAPB, PGGHG, PYGO1, ZNF544, SLF1, ENTPD4, POLR1D, SAMD10, TMEM128, MTHFSD, DHRS4L2, PEX19, ZNF667, PSMD9, DNAH7, SFXN4, NAPRT, SNX31, WDR55, AMACR, IRF5, HLA-DOB, MFF, LAMC3, MRPL52, PPP6R2, ARMC2, HSD17B13, SERPINB9, CERS5, KCTD21, GLYCTK, ZNF160, AKR7A3, DBF4B, ZNF514, GNLY, CADM1, FLT1, OCIAD2, ALDH8A1, PKD1, MLH3, STYXL1, MED24, CLCA4, LIG3, DPY19L2, FRMD6, KCNRG, LRRCC1, UCP2, ZNF467, MTHFR, METTL5, MRPS21, NUP42, CD59, EXOC3, NUP62, NPRL3, ZNF808, ELN, CRYZ, EMC8, ANXA11, TPD52L2, TAPBPL, N4BP1, GSTM1, KYAT3, RMI2, IRF7, ZNF211, RHPN2, GPR107, SHC3, TMEM80, KLHDC10, MOBP, GLIPR1L2, MTCH2, ATXN3, PHTF2, SVBP, COMMD5, NMRK1, GPATCH4, PKD1L1, AGA, GOLGB1, SNUPN, CA12, CCDC117, INCENP, HAX1, AS3MT, ZHX2, TSGA10, NSL1, ICE2, FZD6, TIMM10, HPCAL1, ATG10, APIP, RPL14, ODF2L, TMPRSS5, HES6, QRSL1, ZSCAN29, UPK1A, ZNF30, UBE2Z, TRAPPC9, CIAO3, CIB2, CPAP, HCLS1, AKR1C2, BID, SELL, LIAT1, SHPK, WDR33, OPA3, TRMT5, SRR, PILRA, PDCD4, NME2, ST7L, DARS2, KLHL27, AGPAT3, ACADM, ZNF85, ATP5MK, TTC21B, UNKL, ZNF331, POLE, MPPE1, EVI2A, MBD4, INKA2, HYAL3, TAF1C, ACBD5, ZNF124, CD40, TAS2R14, CEP68, CTRB2, GSTM3, ANKDD1A, IKZF1, PAOX, GRIK4, BRWD1, OGFRL1, PCYOX1, BLOC1S2, RABGEF1, PDE1A, FBXL5, MOCS1, CDKL1, GGCT, OAS1, KNSTRN, VCL, STX19, L3HYPDH, FCHSD1, MOCS2, CRHBP, TOR1B, FAIM, TBCD, PRIM1, FECH, CPVL, RREB1, METTL21A, TP53I3, CENPP, GCK, WDR31, NBPF3, ZMYM5, SAMD9L, SMIM8, HEATR4, DPY19L4, TSPAN15, CNKSR1, EGLN3, LEMD3, COLEC11, PIGF, POMT1, SF3A1, ARHGEF7, SDHA, UTP20, ZSCAN31, SRGAP2, REEP6, SPATA33, EXT2, SLC25A34, KIAA0232, DIS3L, ATP8B2, TM9SF1, ACSS2, MCFD2, BRCA1, HTR2A, NUDT18, DRC4, CCDC171, GSTM5, NOL6, MYO15A, DNALI1, WFDC2, RAVER2, HMBS, MRPS18C, SPATA1, CNTNAP4, TRDMT1, GSTT1, VHL, CLUL1, FBN2, IL33R, DIDO1, TPM2, CCDC9B, ERMAP, TAP2, CLXN, H4C3, HLA-DRA, SLC38A1, APOL2, FAM221A, C12orf60, CD68, HIGD1A, TTC14, EXOSC6, DAND5, PSEN2, PPA2, SERPINC1, LXN, WDR48, VPS13A, TMEM259, NCAPD2, ARHGAP19, ALDH3A2, TRIOBP, MGMT, METTL18, DENND5B, DHFR, UTP23, RCVRN, FTCD, SFXN1, NDUFB1, SYS1, GNL3, STX18, DDIAS, BMP4, ALDH16A1, SLC25A18, PIP4P2, HEATR3, IGFLR1, IL18R1, NUP107, PILRB, SMC2, SLC13A3, OSTM1, GPATCH2L, GSTT2, CYP21A2, SLC35D4, GNAI3, C1orf159, DNAJC12, NUDT13, ENPP5, ABLIM3, CARD8, SPATC1L, SMYD4, TTC12, ODAPH, SETD9, SMARCB1, RAP1A, UNC5C, ALDH1A3, CD38, DTX3L, NLRP2, RSPH3, LRRC2, DNA2, KLKB1, SPATA20, OLA1, EFHB, FPGT, TBC1D7, PPFIBP1, ITGB3BP, PGS1, THG1L, CCDC88B, CPSF1, GAA, LYRM4, SEC61A2, WDR47, ZNF528, ZNF320, FAAP20, KDELR3, PSMB9, SOAT1, GTF3C4, ZNF682, POU2F1, IRAG1, GRINA, GDPD3, FAM110A, ACOT11, FARSB, TSLP, SUSD1, GUCA1B, TRAPPC12, YBEY, CD6, RWDD2B, SLC1A7, ACSL3, BTN3A2, ARL4A, C9orf152, SOCS5, DECR2, FAM120B, PPIL6, C1QTNF6, LY6G5C, SF3A2, NRG4, RPS23, POFUT2, HAPLN4, ANKRD16, CLCNKA, IPO8, GTF2F1, EPHA3, TRAPPC2L, ATP6V1C1, SNX7, SPPL3, ENDOG, PLAUR, NANP, UPB1, PTPN18, SPRN, ZFP14, MRPL21, SMURF1, SLC38A10, PPIP5K1, WDR97, CWF19L1, MAPT, ELOB, GPR83, RPUSD4, DPH3, MMRN1, KLHL36, MON1A, PTGR3, ANXA6, SLC4A11, ZNF571, RRAGD, TSPO
Column: pgen.1002707.s001.xls-SupplementaryTableS7-Unnamed_4

Genes (733): TM9SF1, FAM110D, DTD1, SLC1A7, RABEP1, RMI2, TRIM45, FRMD4A, B3GLCT, ZNF596, PGGT1B, HAX1, EDN3, CPAP, DNAJC15, N4BP1, CIB2, ZNF671, C9orf72, SAYSD1, LPIN3, ATP5MC1, SYS1, ZFP14, OGFRL1, MICA, CYBRD1, CENPP, PRKAR1A, CD68, ZNF467, TAPBPL, RBMS1, TMEM128, PAOX, TTC32, ZKSCAN7, ANKRD16, SUCLA2, KRI1, PGGHG, POLR2L, ENTPD4, CC2D1B, ATP5MC2, PHF11, FCHSD1, UCP2, C17orf75, CDK3, GDPD1, WFIKKN1, PCK2, OR2L13, DRC4, DNAJB5, SPRED2, CLXN, GSTM1, MYO15A, BCAM, GALC, DDX59, CACNB1, PROM1, ENDOG, ZNF160, NUDT2, CFD, CLEC2B, RARRES1, SLC4A11, AMFR, SHE, SLC38A1, PRIM1, MARCHF5, ZNF320, SEPTIN4, NUP85, FCRLB, MBD4, FPGT, SLC8A3, ODAPH, STYXL1, GPR4, LIAT1, C9orf152, LONP1, FBXW8, ZNF721, HES6, IL27RA, NMRK1, ZHX2, MTRR, TFG, SPATA1, SIGLEC16, CCDC9B, GUF1, POPDC2, MGMT, SMC2, SF3A2, MUTYH, TMPRSS5, NUSAP1, AGA, ELMO2, ACOT6, RHPN2, ST7L, SLC67A1, WDR97, EEF1AKMT3, SIRAL2, LRCH4, METTL21A, AURKC, MMAB, QRSL1, RRP7A, FGL1, MTHFR, FTCD, MSANTD4, B3GALT6, FAAP20, NT5C3A, INPPL1, ZSCAN31, ABHD12, RAPGEF3, CCDC88B, AMDHD1, IPO8, ZNF571, FAM120B, COMMD2, LY6G5C, SMYD4, ZNF85, LIPT1, GNLY, EFCAB5, KNSTRN, RPL8, ZNF598, EPHA3, MOCS2, GEN1, TSLP, PDE1A, CORO7, MFF, GPR180, C19orf33, MRE11, ZFAND1, ZNF211, NBPF3, EID1, COQ5, PPIL6, DENND10, LDAH, ANKDD1A, SEPTIN1, BAG5, RCVRN, DARS2, MTHFSD, ERMAP, ITGB3BP, SPAG8, CPVL, AMACR, NRG4, YBEY, FBN2, CASP6, RPS6KB2, ASNSD1, THEM4, WDR33, MFSD12, RABGEF1, MED4, HDAC3, ZNF331, C1QTNF6, PPIP5K1, PRMT2, GNL3, KLHL27, TRIM69, ASB5, GPATCH2L, ZNF514, GSTM3, ACOT11, ORMDL1, SNX19, TAF1C, LRRC2, SIRT6, KLRG1, TRAPPC2L, MMRN1, LAMC3, SNX31, CPSF1, TBCD, IFNAR2, CA12, EXOSC6, ANXA11, THG1L, UNC5C, LRBA, DIABLO, SRGAP2, BTN3A2, SURF1, NAE1, VPS13A, POLDIP2, WBP2NL, GUCA1B, CCDC32, PCDHB12, MTHFD1L, PCDHA10, TATDN3, NARS2, UBE2V1, DLG4, TMUB2, TAS2R14, KIAA0930, POU2F1, PSMD9, ZBTB25, SPG7, UNKL, NDUFA7, INPP5E, PTER, BAG1, GRINA, UBE2Z, POLI, ATG10, COLEC12, SPATA20, SLC2A9, NEDD8, VSX1, ZNF808, BDH1, ARMC2, RGR, ZNF418, GLIPR1L2, STX19, MTCH2, AKAP10, CLCNKA, ARHGAP29, IRAG1, CMTM1, HEATR4, CDA, MOBP, ABLIM3, MRPS18C, GSTT1, ERAP1, KCTD21, RNF213, NMUR2, EEF1G, KYAT3, SLC27A6, NME2, THEM6, VPREB3, TPM2, FADS2, PHYH, GGCT, CD6, ITIH4, MSH4, EXOC2, NLRP2, TRMO, OLA1, ATXN3, GOLGB1, IGFBP5, SMIM8, NAAA, ALDH3A2, SAAL1, EMC8, SORD, LRRCC1, RAP1A, ZNF124, MCMBP, HMGN1, ADRA1A, CLCA4, CDIP1, MRPL27, RREB1, SLCO1C1, PIP4P2, PPFIBP1, BORCS7, AP2B1, ZSCAN29, POMT1, MYOM2, TRIM47, SLC13A3, KLHDC10, NSUN2, RAP1GDS1, REEP6, ARHGAP19, LYRM4, CWF19L1, OCIAD2, ADHFE1, OR7A5, PYGO1, SHC3, NAPRT, ATP5MK, MAPT, PILRB, ALDH16A1, CRHBP, SDHA, MRPL43, GBP3, POLR3D, NDUFB1, BTNL9, C12orf60, RPS20, ANKRD1, BRWD1, SERPINB9, SPATC1L, IL18R1, CHAF1A, DHRS4L2, DNM1L, DDX11, IRF5, RWDD2B, POLR1D, HNMT, INCENP, FAM89A, CHAD, INKA2, BACE2, DNLZ, GSTM2, CAPN9, ZCRB1, MARCHF2, FIGNL1, AKR7A3, EVI2A, RPS15A, ODF2L, GGT7, TTC12, MOCS1, RGMB, GPR107, SEC14L4, CYP21A2, TAP2, GRIK4, TRMT5, MROH8, RAB3IP, ELOB, PTGR3, BLOC1S2, ATP6V1E2, DLEC1, CLBA1, APIP, CD59, COLEC11, DBF4B, SLC25A34, ZNF626, KCNRG, DENND5B, CYP4Z1, CENATAC, SOAT1, CNTNAP4, CAST, TLCD3A, LRRFIP2, VCL, SLC7A9, TAS2R5, PPP6R2, PLA2G4C, DDX55, PIGF, RFX2, GNAI3, PKD1L1, ARL4A, HLA-DOB, OXTR, MED24, RRM2B, SLCO1A2, NUP62, PCYOX1, SFXN1, CPNE1, DPH3, GRID1, SPRN, SAMD10, PRIM2, ZNF404, POLR2J, NSFL1C, HSD17B13, HAPLN4, SLC2A11, SUPT3H, SDCBP2, TSPO, CD40, AS3MT, SLC2A8, TPD52L2, OSTM1, VHL, RPS26, TUBB, PCDHA9, CCDC117, FBXO9, FRMD6, TRAIP, DFFB, PEX6, SFXN4, FARSB, CNTLN, PIGP, IL10RB, PCDHB2, IKZF1, CDKL1, SOCS5, IL33R, TIMM44, ELP2, SLC38A10, CENPQ, ACSL3, NPHP3, IVD, CCDC57, IRF7, RPS23, TSGA10, ALDH1A3, KCNG1, PTPRCAP, DDX6, PIWIL2, DHFR, ARMH4, ZNF7, DLGAP2, GSTM5, ZNF682, SETD9, AGMO, ICAM3, ATP6V1C1, GPNMB, CD151, DPY19L4, DTX3L, TRAPPC12, SMIM19, GTF2F1, HYAL3, TMEM86B, MRPL21, TRIB3, TRIOBP, ICE2, NANP, CEP192, ZNF528, PILRA, CNKSR1, ATG16L1, FAM221A, ACADM, RAVER2, WDR41, DPY19L2, ACP6, H4C3, TCEA3, ABO, FMO2, CENPM, TIMM10, RPL14, WDR55, CCDC171, TIRAP, SVBP, LEMD3, MAPDA, TP53I3, ACTMAP, FGFBP3, SETD3, TMEM80, TRIP10, DSTN, TPGS2, HPCAL1, SLC25A27, NDST4, GSTO2, PEX19, FLT1, HLA-DRA, OR2L8, FDX1, MMACHC, ODAD1, UTP20, GNGT2, UFSP2, VRK3, OR7D2, CD300LF, METTL18, POFUT2, CISD2, ANO7, TTF2, TMEM259, TIPIN, TTC21B, SLC39A8, PHOSPHO2, TCFL5, HMBS, ZNF106, MON1A, FMO3, NAPB, PDCD2, TMEM14C, AZIN1, OSBPL2, PDCD4, ELN, DCLRE1B, PGS1, SLC46A2, SHMT1, NUP42, SF3A1, AKR1C2, PLAUR, HCLS1, SEC61G, ABCA6, PIGN, STAT6, SFTPD, IFT88, ZNF667, FECH, MEA1, ZNF365, WDR47, CRIPT, S100A13, RPUSD4, WFDC3, CHURC1, RBM6, CLUL1, POLE, SLF1, PTGR2, FKTN, PRPH2, RRAGD, CAVIN3, RCCD1, STX18, ACBD5, OR2L2, PXMP2, BCAS4, SETD4, ARHGEF7, LXN, C19orf12, VPS41, CADM1, GPATCH4, KIF25, SERPINC1, RNF14, LIG3, MARCHF7, DBNL, SERPINI2, CFAP20, PROCA1, PXK, CYP4V2, MRPL52, DNAAF19, GCDH, FAIM, NUDT18, ARHGEF19, GCK, ZNF132, SNUPN, TOP1MT, CD47, UPK1A, WDHD1, FXYD1, DNA2, CENPN, ZNF266, OPRK1, SLC35D4, WDR31, PPIL3, CD38, CCDC127, POMZP3, METTL5, CDK5RAP2, EXOC3, SLC25A24, TTC23, SRR, SLC25A26, FBXL5, WDR49, TMEM179, WLS, CYP24A1, FDFT1, MSLN, PRH1, CKAP2, N4BP2, SNAP29, OAS1, DISC1, OSGEP, PTPN1, DECR2, NCAPD2, SHPK, DNAJC12, ALDH8A1, GSTT2, GAA, SMURF1, VNN2, PSMB9, CRYZ, PHTF2, MPPE1, ZNF544, MRPS21, CCT5, PIDD1, DXO, FLYWCH1, STAP2, IGFLR1, CARD8, BAG4, ZMYM5, NUP98, SGCA, UPB1, KLKB1, NKAIN4, GTF3C4, DHRS1, PEBP4, ZNF425, LRRC23, CAMKK2, KIAA0232, UTP23, BHMT, SAXO2, CPT1A, HMBOX1, EFHB, L3HYPDH
Column: pgen.1002707.s001.xls-SupplementaryTableS8-Unnamed_4

Genes (38): BMP4, SYS1, NBPF3, CPVL, TMUB2, PIGP, MMRN1, UNC45A, MICA, PPIL6, RNF213, TBC1D7, IL18R1, OPTN, MAPT, ABO, HLA-DOB, IKZF1, UBE2Z, HFE, HLA-DRA, MED24, LDAH, IL33R, TSLP, CCDC88B, ULBP1, IRF7, C1QTNF4, ERAP1, ZSCAN29, ZNF544, MRPS18C, INPP5E, CEP250, IRF5, ATP5MC2, RPS26
Column: pgen.1002707.s001.xls-SupplementaryTableS9-Unnamed_4

Genes (31): MTCH2, UQCC1, WDR36, IKZF1, ABO, SDC4, MAPT, OPTN, IRF5, HLA-F, PRC1, ZNF544, HLA-DQA2, CPVL, IKZF4, HLA-C, TGM5, MMRN1, HLA-B, CARD9, ULBP1, IL33R, HROB, HLA-A, ERAP1, GSDMA, RPS6KA4, RNF213, BMP4, LDAH, IGF2BP1
Column: pgen.1002707.s001.xls-SupplementaryTableS9-Unnamed_19

Genes (233): HAPLN4, EEF1AKMT3, PXK, ATP5MC2, WDR41, FAH, WARS2, MAP4, TREX1, ARNT, HLA-DPA1, MMRN1, ZC2HC1C, NARS2, CCNE1, KLHL36, CYP21A2, GNL3, TNFRSF19, CNKSR1, PLA2G7, CPVL, HSPB7, ADCY4, HOXB2, MRPS18C, STX2, CIAO3, RAB29, POFUT2, ACE, SLC38A10, IKZF1, SLC15A2, CHURC1, ANXA13, ULBP1, CPAMD8, LCE3B, FAM110D, TRMO, CRHR1, MARCHF2, ATP5MC1, SYPL2, FDX2, TNFRSF14, RHD, CLCNKB, NAAA, CABYR, FTSJ3, PHF11, DDX42, ZSCAN31, FGFRL1, CASP6, IL13, ZNF544, CTRB2, SYS1, SLC6A16, EEFSEC, F7, BMP4, IL18R1, WLS, SLC7A9, CRIPT, EFNA1, SLC25A27, RNF213, OXER1, ST7L, ITIH4, SEPTIN4, ALMS1, RMI2, CEP250, ZGPAT, PPIL6, HLA-DOB, BUB1B, IRF5, MED24, LPA, HFE, RAP1A, SF1, PPEF2, PLEKHG5, RHCE, IL33R, FGF3, TMEM25, H4C3, HLA-DQB1, RBMS1, TNPO3, ZNF354C, TFPI, B3GNT8, PIGP, SLC38A9, UNC45A, ABHD12, FADS1, AK8, PRKD2, GMEB2, MAK, MAN2C1, FADS3, SOCS5, SLCO1A2, ATP13A1, TASOR, SLC2A9, SHE, SPAG7, TDRD9, HLA-DRA, MAPT, RET, RNF212, COL4A4, KATNAL2, AFF1, HSD17B13, GZMB, CACNA1C, MRC1, GNAI3, GOSR2, DDT, MKRN2, PPM1K, RPUSD4, MTARC2, MOBP, PRPH, LDHAL6A, LCE3C, ZNF284, SULT2A1, DXO, LDAH, IKZF3, CCDC88B, WFIKKN1, OPTN, SLC2A8, UBE2Z, EID1, PPM1F, SACK1E, RNASET2, AMZ1, TSLP, HLA-C, ERAP1, OVOL1, TSPAN10, ABO, RPRML, MMAB, BST1, NHERF2, S100A7, PBLD, DLG4, RAET1L, FANCA, TCF19, FNDC1, PSCA, GSTT1, COLGALT2, BUD31, INPP5E, TBC1D7, FLYWCH1, LIG3, PXDNL, FBXO24, NBPF3, AURKC, PRPSAP2, HLA-DRB5, CLCNKA, PRSS16, MICA, KAT8, EXOC3, PROCR, NLRP2, RGS14, ANXA6, CCDC81, GSTO2, GPATCH1, GSTT2, IRF7, PTBP2, MTHFR, ACVR1B, C1QTNF4, ACADS, EPS8L1, ZSCAN29, ADD3, SLC1A7, SLC67A1, C4A, BNIP1, TRIM47, NAPRT, CD34, PDHB, LY6G5C, PKP1, TMUB2, EAF2, KRT24, SPPL3, RPS26, STK33, GCDH, FADS2, SUOX, NCAPD2, UTP20, CD40
Column: pgen.1002707.s001.xls-SupplementaryTableS10-Unnamed_4

Genes (191): BMP4, ABO, HLA-F, OPTN, WDR1, PRC1, PLA2G7, GNA12, RTEL1, PRDX5, FADS2, RGS14, ANXA13, MYPN, S100A5, AHRR, DGKQ, RPS26, IRF5, WDR36, TMEM50A, SULT2A1, RAB40C, TNFRSF6B, TNFRSF14, IL6R, NCAN, LPA, PXK, HLA-DRB1, RAD50, NFATC4, PROCR, FUT2, HLA-DRA, FADS3, SLC1A7, B3GALT4, IGF2BP1, DMAC2, SHC4, PPM1K, GP1BA, CD40, RPUSD4, MAPT, HROB, IKZF4, OXER1, C2, ZBTB46, FAM131C, CFAP43, PBLD, ADAMTS2, CD34, KATNAL2, GSDMB, MAN2A2, TAS1R1, CARD9, MTCH2, SLCO1A2, POU5F1, RPS6KA4, IKZF1, HIKESHI, NTHL1, BTNL2, PHLDB1, HLA-G, MC1R, CFI, TFR2, PKP1, MAP3K3, PTBP2, RGL1, IL13, SLC67A1, MTARC2, CIAO3, TSC1, CRHR1, HLA-DRB5, FEN1, RNF213, GSDMA, HDAC5, KLHL36, SDAD1, ZBTB17, ERBB3, TMEM258, RSRP1, MYRF, SLC15A2, FNTB, CATSPER4, DKKL1, RAF1, ZNF224, TNXB, PSCA, NKAPL, APOM, PRPH, HLA-DPB1, MAP4, PKMYT1, SOCS5, GCDH, ULBP1, ATOH7, FNDC1, TRIM65, TGM5, MMRN1, HLA-DQA2, TASOR, TNFRSF19, IKZF3, ADARB1, ZFAND6, SLC38A9, PPM1F, HLA-C, CD69, HLA-A, IL33R, TNIP1, ZNF230, RHPN2, ANKRD33, SIN3A, GOSR2, ZNF544, ACE, HFE, HLA-B, HLA-DQB1, CCNE1, VAMP1, LDAH, TSLP, CPAMD8, CPVL, LCE3D, AFF1, SLC7A9, ENTPD6, HLA-DQA1, MUC1, RHBDD1, MOBP, TYK2, RAP1A, TSBP1, CACNA1C, CLCN6, OSBPL1A, TRIM47, UTP20, SDC4, WLS, GZMB, HLA-DPA1, AP3S2, STK33, MRC1, CDK2, ALPL, GAB2, ERAP1, SLC38A10, ORMDL3, GP6, ACADS, ANGPTL4, BST1, MAMSTR, VKORC1, ARPC1A, TMED10, PHF11, PRPSAP2, FADS1, NAPRT, SLC9A4, UQCC1, MACO1
Column: pgen.1002707.s001.xls-SupplementaryTableS10-Unnamed_17

Genes (205): CDKN2A, NAAA, GCDH, PHF11, GNL3, RNF213, FANCA, RET, COL4A4, HLA-C, RHD, SYS1, PXDNL, PIGF, HAPLN4, PLEKHG5, TAGLN, THEM6, CCDC88B, GDF5, SOST, SLC25A27, ATP6V1E2, DLG4, MIX23, AURKC, MOBP, HLA-DQB1, MRPS18C, ERAP1, AGPAT1, GP6, GNAI3, ATG16L1, LAMC2, PDE6G, IKZF1, FADS2, KRTCAP3, YDJC, OVOL1, ULBP1, WFIKKN1, ITGA8, MED24, TSFM, PIGP, PSCA, SLCO1A2, HLA-DOB, INPP5E, SLC2A8, KNG1, IRF7, DNMT3A, CLYBL, IKZF3, TMEM25, NLRP2, C4A, GZMB, SANBR, PKP1, HSD17B13, TMEM50A, CYP24A1, EXOC3, DXO, CRIPT, PLCE1, TRIM47, CD40, IL33R, CDKN2B, NPPA, SHE, TSLP, HFE, LPA, CYP21A2, TDRD6, RMI2, CLCNKA, PADI4, ABHD12, CD34, MRC1, EEF1AKMT3, GOSR2, KLKB1, SPPL3, LCE3B, CPVL, UTP20, COL25A1, EEFSEC, HOXB2, TTLL6, ZSCAN29, TTC12, MAPT, NBPF3, ZNF785, LY6G5C, ABCB9, ABO, CHRNA5, GAB2, CCDC171, RHCE, IL18R1, HLA-DRB5, MMAB, UBE2L3, ADCY3, CENPW, WARS2, POFUT2, PUS10, TFPI, RCCD1, TBC1D10A, ANAPC4, GSTT2, TDRD9, HS1BP3, IL21, ST7L, TMEM244, SEPTIN4, NMUR2, MCM6, NARS2, PRKD2, THEM4, LCE3C, HLA-DRA, RBM6, RPUSD4, MCM8, SLC25A26, GPATCH1, LSP1, LRRFIP2, UNC45A, PSRC1, ATP5MC1, ZNF649, SACK1E, RPS26, ZNF284, LIG3, SLC1A7, GSTT1, SLC2A9, CR1, CLU, IRF5, UBE2Z, LDAH, KRTAP5-9, AP2B1, SOCS5, ZNF544, AK8, ZNF354C, WT1, OGFOD2, WDR41, FAM110D, RAET1L, STAT6, MICA, SULT2A1, PBLD, FAS, ITIH4, WLS, SLC7A9, ANXA13, ATP5MC2, CIAO3, NAPRT, C9orf72, MTHFR, PRIM1, ICAM3, SUPT3H, GPR35, PPIL6, CEP63, TMUB2, TSPAN10, FBXO7, HTR1D, ANKRD16, IL13, OSBPL2, RAP1A, NUBP2, ICE2, SMURF1, EID1, MMRN1, HSD17B8
Column: pgen.1002707.s001.xls-SupplementaryTableS11-Unnamed_4

Genes (170): ATG16L1, DRD2, TGM5, PKP1, SDC4, SORT1, PRDX5, ZNF224, TYK2, ABO, RAB40C, ADARB1, HLA-DRB5, GOSR2, HSD17B6, FADS3, ALPL, CR1, CATSPER4, MYPN, UTP20, SLC7A9, MC1R, RPS6KA4, LSP1, IKZF3, STAT6, IGF2BP1, WLS, PSCA, RAD50, ENTPD6, NMUR2, CLCN6, SOCS5, LCT, RSRP1, TSBP1, FBXO7, HLA-DPA1, HTR1D, GZMB, COL25A1, RPS26, SHC4, MTAP, RAP1A, IL33R, CARD9, CYP24A1, NCAN, ITGA8, KATNAL2, RBM6, HLA-B, MAPT, GAB2, LCE3D, CLU, GCDH, LDAH, CD40, PSRC1, UQCC1, CD34, PLCE1, DNMT3A, HLA-F, IKZF1, C2, GCKR, AHRR, CHRNA3, WDR36, HLA-DRB1, SDAD1, SLC9A4, GSDMA, SULT2A1, FES, ANXA13, ZNF544, MOBP, PBLD, ATOH7, SLFN12L, CDKN2B, TSC1, SLCO1A2, PCSK7, F11, LPA, RPUSD4, UBE2L3, CLYBL, PADI4, YDJC, SOST, ERAP1, CPVL, CHRNA5, ZBTB17, SLC1A7, ZNF230, MCM8, WDR1, HLA-DRA, HLA-DQA1, MICA, ULBP1, GP6, PHF11, HROB, TAS1R1, FARP2, SUPT3H, TRIM47, AP3S2, ADAMTS2, CIAO3, TMEM50A, ERBB3, HLA-A, HLA-G, NAPRT, HLA-DPB1, IL13, TSLP, HLA-C, IL6R, TRIM65, RNF213, CDK2, PLA2G7, IKZF4, HLA-DQA2, MACO1, CCHCR1, CD69, LAMC2, MMRN1, BTNL2, IRF5, HDAC5, APOM, HLA-DQB1, ORMDL3, MAN2A2, GSDMB, CELSR2, PRC1, APOB, SLC22A3, CENPW, KNG1, POU5F1, RHBDD1, ABCB9, CHRNB4, RHPN2, MOB3B, TMEM244, RORA, MRC1, TNXB, PHLDB1, PAFAH1B2, ZNF577, MTMR3, LAMA5
Column: pgen.1002707.s001.xls-SupplementaryTableS11-Unnamed_17

Genes (126): ADCY3, POFUT2, ABO, TNFRSF14, CYP21A2, TDRD9, ATP5MC2, CCDC88B, CD36, HLA-DQB1, PIGP, HLA-DRB5, PBLD, LCE3C, ATP5MC1, TSPAN10, SOCS5, NUDT5, MRPS18C, IKZF1, TBC1D7, WARS2, ADD3, LCE3B, SACK1E, SPAG7, TNFRSF19, TRMO, ZSCAN29, CASP6, AK8, ZNF284, GSTT2, ABHD12, IRF5, LY6G5C, IRF7, MED24, GSTT1, RPS26, IL18R1, KRT24, INPP5E, ZNF544, ZSCAN31, CEP250, SYNGR1, MRC1, MMRN1, ALMS1, KATNAL2, GCDH, HAPLN4, OPTN, WDR41, UBE2Z, PPEF2, BMP4, COLGALT2, IKZF3, ULBP1, TSLP, GPR146, CPVL, MARCHF2, RHD, ZNF365, NBPF3, NARS2, HLA-DRA, UTP20, PPIL6, ERAP1, FAM110D, GSTO2, SLC25A27, SLC38A9, HLA-DPA1, MICA, CTRB2, TFPI, IL33R, HFE, H4C3, PHF11, HSD17B13, RHCE, HOXB2, RPUSD4, IL13, GZMB, GNL3, RGS14, ST7L, EXOC3, MOBP, UNC45A, TCF19, NAAA, CLCNKA, MTHFR, LDAH, RAP1A, PXDNL, RNF213, FGF3, ANXA13, HLA-DOB, GOSR2, DOCK7, SEPTIN4, MAPT, CRHR1, COL4A4, ACADS, CD34, SYS1, RAET1L, CLCNKB, HLA-C, C1QTNF4, CIAO3, PKP1, PRPH, TMUB2, ACVR1B
Column: pgen.1002707.s001.xls-SupplementaryTableS12-Unnamed_4

Paper: PMC3369937 (part 1 of 2)
